Paper: PMC8760072
Gene lists read by software from the paper's tables and supplementary files (Rummagene). Names were converted to human gene symbols, whatever the organism studied; row order is not kept.

Column: 41380_2021_1164_MOESM2_ESM.xlsx-Suppl_Table_2-Unnamed_0
Caption: 6 patients with affective disorder that were selected based on clinical information. Supplementary Table **1**  Supplementary Tables
Genes (9): GAPDH, MSI1, OTX1, PAX6, FOXG1, SOX1, NANOG, POU5F1, SOX2

Column: 41380_2021_1164_MOESM2_ESM.xlsx-Suppl_Table_6-Unnamed_0
Caption: 6 patients with affective disorder that were selected based on clinical information. Supplementary Table **1**  Supplementary Tables
Genes (6): NLRP7, NDUFS8, TRADD, SQSTM1, NDUFS7, TSPO

Column: 41380_2021_1164_MOESM2_ESM.xlsx-Suppl_Table_6-Unnamed_1
Caption: 6 patients with affective disorder that were selected based on clinical information. Supplementary Table **1**  Supplementary Tables
Genes (7): SQSTM1, NDUFS8, TSPO, MT-ND4L, NLRP7, NDUFS7, TRADD
